Source: Rummagene, which extracts columns of genes from supplementary tables. Genes are given as human symbols even where the study used another organism, and not in the table's order.

Genes (47): ABCA6, ADRB2, ATP8B4, BDKRB1, BIRC3, CCL3, CCL4, CCL7, CHODL, CLDN1, COL14A1, CSF2, CXCL1, CXCL12, CXCL2, CXCL3, DACH1, DDIT4, DUSP2, EDN1, EGR3, EPHA7, HBEGF, HES1, HSD11B1, ICAM1, IL1B, IL32, IL4I1, IL6, KYNU, LONRF2, MMP11, MMP9, MYC, NFKBIA, NPPB, NUAK2, PTX3, RFLNA, SERPINB2, SERPINE1, SLC40A1, SOD2, SYNPO2L, TNF, TNFAIP3
Column: v1.xml-Table_1-Gene_name

Paper: PMC4266326
